Paper: PMC6499833 (part 5 of 5)
Source: Rummagene, which extracts columns of genes from supplementary tables. Genes are given as human symbols even where the study used another organism, and not in the table's order.

Column: 42003_2019_391_MOESM7_ESM.xlsx-NMD_ratio_up-ID_1
Caption: prone isoforms over the genes (Supplementary Fig. 1b, Supplementary Note 2 and Supplementary Data **4**)  Supplementary Data 4
Genes (1198): AARSD1, AASDHPPT, ABCC3, ABCD4, ABHD1, ABHD11, ABRAXAS1, ABTB1, ACADM, ACER3, ACHE, ACOT8, ACP1, ACSBG2, ACSF3, ACTMAP, ACTR10, ACTR3, ACY1, ADA, ADAM9, ADAMTS10, ADAMTS6, ADAP2, ADARB1, ADAT1, ADCK1, ADGRE2, ADGRF3, ADHFE1, ADIRF, ADPGK, ADPRM, AFG2B, AGAP3, AGBL2, AGK, AGPAT4, AIF1L, AK1, AKAP1, AKAP10, AKR7A2, ALDH3A2, ALG9, ALKBH1, ALMS1, ALPK1, ALS2CL, ANKDD1A, ANKRD13A, ANKRD18A, ANTXR2, AP1S1, AP2A2, AP2B1, AP3S2, AP4M1, APOBEC3C, APOO, APPBP2, AQR, ARFRP1, ARHGAP23, ARHGAP27, ARHGEF39, ARK2C, ARL16, ARL6, ARMH1, ARPC4-TTLL3, ARSJ, ARSK, ASB1, ASB13, ASB16, ASF1B, ASIC3, ASPHD1, ASPSCR1, ASTE1, ATF2, ATF7IP2, ATG10, ATG12, ATG4A, ATG9A, ATOSA, ATP2B4, ATR, ATXN2, ATXN2L, AURKB, B2M, B4GALT4, BAG1, BANP, BBS1, BBS2, BCKDK, BCL2L11, BCL2L12, BCL7B, BCLAF1, BDH2, BDP1, BICD1, BIRC5, BLOC1S5, BLOC1S6, BMP1, BPNT2, BRCA2, BRD4, BRD9, BRMS1L, BRSK2, BTBD1, BZW2, C11orf65, C19orf12, C19orf44, C19orf47, C1orf159, C1orf50, C22orf39, C2orf68, C5orf22, C6orf136, C6orf141, C8orf82, C9orf85, CAAP1, CABYR, CACNA1A, CACTIN, CALM1, CAND1, CAPN10, CAPN12, CAPN7, CAPRIN2, CAPS2, CARD8, CAV1, CBARP, CBLL1, CBR4, CCDC137, CCDC138, CCDC163, CCDC18, CCDC25, CCDC40, CCDC62, CCDC66, CCDC88C, CCL28, CCNB1IP1, CCNDBP1, CCNE2, CCNL2, CCNO, CCNT2, CCPG1, CCT5, CD200, CD276, CD44, CDADC1, CDAN1, CDC14B, CDC27, CDK10, CDK18, CDK2AP2, CDK7, CENATAC, CENPC, CENPU, CEP162, CEP192, CETN3, CFAP206, CFAP221, CFAP44, CFAP57, CFAP61, CFAP69, CFAP96, CFL2, CGRRF1, CHIC1, CHN1, CHORDC1, CHTF8, CIBAR1, CINP, CIP2A, CLASRP, CLDN18, CLIP4, CLK1, CLK4, CLNS1A, CLPTM1, CLPX, CMAS, CMTM3, CNEP1R1, COA1, COA8, COG7, COL24A1, COMMD10, COMMD2, COPS7B, COQ2, COQ7, COX11, COX18, CRACR2A, CRAT, CREBZF, CRYZL1, CSNK1E, CSPP1, CSTF3, CTBS, CTC1, CTSA, CUL5, CUTC, CWC25, CYB5R5, CYFIP2, CYP20A1, CYP46A1, D2HGDH, DBF4, DBF4B, DCBLD1, DCDC1, DCK, DCP2, DCTN4, DDX19A, DDX42, DDX50, DDX52, DDX55, DDX56, DECR1, DEPDC1B, DEPDC4, DEPDC5, DERA, DFFB, DGCR6L, DHPS, DHX30, DIABLO, DIS3, DMKN, DMPK, DMTN, DNAAF4, DNAJB14, DNAJC10, DNAJC16, DNAJC18, DNAJC24, DNAJC25, DNAJC27, DNAJC5, DNAJC7, DNHD1, DNPEP, DNTTIP2, DONSON, DPAGT1, DPP7, DPY19L4, DRC4, DSTN, DTD2, DUS3L, DUS4L, DUSP12, DXO, DYNC2I1, DYNC2LI1, DZIP3, E2F6, EAF2, EAPP, EDEM3, EEF1AKMT2, EEF2KMT, EFCAB5, EFEMP2, EIF3J, EIF4A2, EIF6, EIPR1, ELAPOR1, ELAPOR2, ELMOD3, EMC10, EMD, EME1, EME2, EMP3, ENO3, ENOPH1, ENTREP3, EPN3, EPS15L1, EPS8, ESCO1, ESRP2, ETFA, ETHE1, EXOSC8, EXOSC9, FAAP24, FAM133B, FAM135A, FAM13C, FAM151B, FAM169A, FAM171A2, FAM180A, FAM185A, FAM193B, FAM204A, FAM219B, FAM228B, FAM234B, FAM3A, FAM76B, FAM78B, FAM86B1, FANCA, FANCD2, FASN, FASTKD3, FBF1, FBLN5, FBXO4, FECH, FEZ2, FGD3, FHIP2B, FHOD1, FIBP, FKBP7, FLI1, FLOT2, FNDC3A, FNTA, FSBP, FTH1, FUNDC2, FURIN, FUT8, FUZ, FYRD1, FYTTD1, FZD6, GABARAPL1, GABBR1, GABRG2, GADD45B, GALK2, GALT, GARNL3, GATAD2A, GATC, GBP3, GCAT, GCDH, GCFC2, GCOM1, GCSH, GDE1, GEMIN2, GKAP1, GLIPR1, GLIS3, GLMN, GLMP, GLOD4, GLRB, GLS2, GLYR1, GNB5, GNL3, GOLGB1, GOLT1B, GORAB, GORASP1, GPATCH2L, GPATCH8, GPHRA, GPR135, GRAMD1A, GRIK5, GRK3, GSK3A, GSTT1, GTF2H2C, GTF2H3, GTF3A, GTPBP10, GTPBP8, H2AJ, H2AX, HACL1, HAUS2, HAUS8, HDAC10, HDAC3, HDAC8, HEATR6, HELB, HEMK2, HERC1, HEXD, HIF1AN, HJURP, HMGN1, HMGXB4, HNRNPA1, HNRNPA2B1, HNRNPL, HNRNPLL, HPS3, HPS4, HPSE, HRAS, HS3ST3B1, HSCB, HSD11B2, HUS1, HYCC2, IAH1, ICMT, IDH3A, IDS, IFT140, IFT38, IFT57, IFT81, IL11RA, IL17RC, IL18BP, IL1R1, IL4R, IMPA1, ING3, ING4, INO80B, INO80E, INTS8, IQCB1, IQCH, IQCK, IQUB, IRAK1BP1, IREB2, IRF3, IRF7, ISL2, ISYNA1, ITFG2, ITGA3, ITGB1BP1, JMJD6, KANSL2, KANSL3, KAT2A, KATNIP, KCNAB3, KCNC4, KCNN4, KCTD13, KCTD2, KDM5C, KDM7A, KHDRBS3, KIAA0753, KIF15, KIF20A, KIF21A, KIF23, KIF7, KLF7, KLHDC2, KLHL42, KMT5B, KMT5C, KRABD5, KRI1, KTN1, LARP4B, LARP7, LCAT, LEMD2, LETM2, LETMD1, LIG1, LIMK1, LIMS2, LIN54, LIN7B, LMBRD1, LMO2, LONP2, LONRF1, LONRF3, LPCAT4, LRP6, LRP8, LRR1, LRRC23, LRRC28, LRRC45, LRRC75B, LRRCC1, LRRK1, LRWD1, LSM6, LTO1, LUC7L, MAD2L1, MAGOHB, MAK16, MALL, MAP1S, MAP2K3, MAP3K4, MAPK8IP3, MARF1, MBD2, MBNL2, MCRIP2, MDFIC, MDH1B, MED17, MED28, MESD, METTL17, METTL22, METTL3, METTL8, MFN1, MFSD1, MFSD2B, MGAT5B, MICAL3, MINDY2, MISO1, MKS1, MLH1, MLST8, MLXIPL, MMP11, MMP17, MMP19, MMP23B, MMS19, MMS22L, MOB4, MOSMO, MPHOSPH9, MPPED2, MPZL3, MRPL21, MRPL45, MRPS14, MRPS5, MRRF, MSL3, MSRB2, MT1X, MTA1, MTARC1, MTBP, MTCP1, MTERF4, MTFMT, MTFR1, MTHFS, MTMR10, MTMR14, MTO1, MTRR, MTX2, MUC4, MUS81, MYB, MYO1A, MYO5C, MYOCD, NAA25, NABP1, NADK, NAPA, NARS2, NBPF11, NCAPG, NCEH1, NDUFA5, NDUFA7, NDUFAF1, NDUFAF5, NDUFAF6, NDUFAF7, NDUFB8, NDUFS1, NDUFS4, NDUFS7, NEK3, NEMP1, NEMP2, NEU1, NFKBID, NFS1, NICN1, NIPSNAP3B, NIT2, NKAPD1, NKIRAS2, NKTR, NLE1, NLK, NMNAT1, NOD1, NOL12, NOL8, NOP58, NOSTRIN, NOX4, NPHP3, NPHP4, NPIPB4, NR4A2, NSF, NSUN3, NSUN4, NT5C, NT5DC1, NT5M, NTAN1, NTMT1, NUBPL, NUDCD1, NUP155, NUP35, NUP42, NUP50, NUP54, NUP62CL, NXF1, OGFOD1, ONECUT1, OSBP, OSBPL1A, OTULIN, OXLD1, OXNAD1, OXSM, PABPC4, PACRGL, PALB2, PAM16, PANK2, PANK4, PAQR3, PARD3B, PARP12, PARP14, PARP16, PARP6, PARP8, PAXIP1, PBK, PCBD2, PCCB, PCLO, PCNP, PCSK4, PDAP1, PDCD11, PDCD2, PDIA5, PDPK1, PDZD7, PECR, PEDS1, PGP, PGS1, PHF1, PHF11, PHF20L1, PHF21A, PHF3, PIAS1, PIAS2, PIGB, PIGF, PIGH, PIGS, PIGX, PKM, PKNOX1, PKP4, PLEKHM1, PLS3, PMM2, PNISR, PODXL, POGLUT1, POLA2, POLD4, POLG2, POLI, POLM, POLR1A, POLR2G, POLR2I, POLR2J3, POLR3E, POLR3H, POMZP3, PON2, POT1, PPAT, PPIA, PPIE, PPIL6, PPIP5K1, PPM1N, PPOX, PPP1R13B, PPP1R2, PPP1R21, PPP2R3C, PPP2R5C, PPP2R5D, PPP4R1, PPP4R3A, PRDM13, PRDM6, PRELID3B, PRICKLE4, PRIMPOL, PRKAB1, PRKAR1A, PRKCSH, PRKRA, PRMT1, PRMT3, PRMT7, PRP4K, PRPF39, PRPSAP2, PRR14L, PSMD9, PSMG1, PSPC1, PSPH, PTCD2, PTGR1, PTPRK, PTPRR, PUM2, PUS7, PVR, QDPR, QKI, QPCTL, RAB17, RAB28, RAB5A, RABGEF1, RAD1, RAD23A, RAD51, RAD51D, RAD54B, RAE1, RAET1G, RAI14, RANBP17, RBCK1, RBM14-RBM4, RBM34, RBM38, RBM39, RBM41, RBM4B, RBMX, RCCD1, RCOR3, RDH13, RECQL4, RETREG2, REV1, REV3L, REX1BD, REXO1, RFTN1, RHBDD2, RHBDD3, RHBG, RHEB, RHEBL1, RHOT1, RIC8B, RIN1, RIN3, RINT1, RLIG1, RMND5B, RNASEH1, RNASEH2C, RNASEK, RNF121, RNF149, RNF170, RNF216, RNF8, RNFT1, RNMT, ROGDI, RPAIN, RPF2, RPL13, RPL17-C18orf32, RPL22L1, RPL3, RPLP0, RPS19BP1, RPS25, RPS6KA4, RPS6KA5, RRP8, RSL1D1, RSRC2, RSRP1, RTTN, RUFY3, RUVBL2, SACM1L, SANBR, SAP30BP, SARNP, SART3, SCAMP5, SCHIP1, SCO1, SDAD1, SDF2, SDHAF2, SDHC, SEC11C, SEC22A, SEC24C, SEC31B, SEC63, SEMA3C, SEMA4G, SENP2, SENP6, SEPTIN4, SERF2, SERHL2, SERINC4, SESTD1, SETD3, SETD6, SF3B3, SFPQ, SFSWAP, SFXN1, SFXN2, SGCB, SGCE, SH3BP1, SH3TC1, SHARPIN, SHMT2, SIRT3, SIX4, SKA2, SKA3, SKIC8, SKP1, SLC15A4, SLC25A17, SLC25A25, SLC25A36, SLC25A37, SLC25A4, SLC27A1, SLC29A2, SLC2A3, SLC2A4, SLC30A6, SLC35B1, SLC35D4, SLC35E1, SLC35F6, SLC35G1, SLC38A2, SLC38A9, SLC39A9, SLC4A3, SLC4A7, SLC66A1, SLC67A2, SLC6A6, SLC75A1, SLC7A6, SLC7A9, SLC9A9, SLCO3A1, SLF1, SMAD4, SMAD6, SMARCD3, SMARCE1, SMC1A, SMC6, SMIM7, SMN1, SMO, SMURF2, SNCAIP, SNF8, SNRNP27, SNRPA1, SNRPD3, SNX13, SNX27, SOAT2, SP4, SPAG8, SPATA20, SPIN3, SPNS3, SPOPL, SRCAP, SREK1, SRPRB, SRSF2, SRSF3, SRSF6, SRSF7, ST6GALNAC5, ST7, ST7L, STAC2, STAM, STARD4, STARD5, STAT2, STK11, STK36, STRAP, STX16, STYXL1, SUGCT, SUGP1, SUGP2, SULT1A2, SUMF2, SUPT20H, SUSD1, SV2B, SYP, TADA2A, TAF1C, TAF1D, TAF2, TAF4B, TAFA2, TALDO1, TANGO2, TARBP2, TARS1, TARS3, TBC1D15, TBC1D17, TBC1D20, TBC1D5, TBCEL, TBL2, TBL3, TCAIM, TCF3, TCIRG1, TEP1, TESC, TEX14, TEX261, TEX29, TF, TFPT, TGFB1I1, TGFBR1, TGS1, THAP9, THEM4, THG1L, THUMPD2, TICRR, TIMM10B, TIMM8B, TIMMDC1, TLK1, TLL1, TM2D1, TM9SF1, TMC5, TMEM126A, TMEM126B, TMEM131L, TMEM144, TMEM161B, TMEM18, TMEM208, TMEM214, TMEM219, TMEM222, TMEM245, TMEM248, TMEM250, TMEM258, TMEM260, TMEM33, TMEM41B, TMEM50B, TMEM67, TMEM70, TMEM87A, TMF1, TNFRSF10C, TNFRSF11B, TNFRSF12A, TOGARAM1, TOP3B, TOR3A, TP53I11, TPD52, TPRA1, TRA2A, TRA2B, TRAPPC1, TRAPPC2L, TRAPPC4, TRAPPC6B, TRIM23, TRIP4, TRIP6, TRMT10B, TRMT61B, TRNT1, TRPC4, TRPM4, TRPV3, TSEN15, TSLIG1, TSPAN5, TSR3, TTC12, TTC19, TTC23L, TTC38, TTC7A, TUBE1, TUBGCP4, TULP3, TUSC2, TXNDC17, TXNDC9, TXNL4A, TYW5, UBA5, UBE2B, UBE2D3, UBE2E2, UBE2F, UBE2J2, UBE2K, UBE2V2, UBE2W, UBL4A, UBXN4, UBXN7, UGT3A1, UIMC1, UMPS, UNK, UPRT, UQCC1, UQCC6, USP3, USP30, USP46, USP53, UTS2B, UVSSA, VCPKMT, VDR, VMA12, VMA22, VPS13B, VPS41, VPS53, VPS54, VTI1B, VWDE, VXN, WASHC3, WDPCP, WDR11, WDR20, WDR45B, WDR48, WDR55, WDR62, WWC2, XPA, XPNPEP3, XPO5, XRN1, XYLT2, YLPM1, YTHDC2, ZBTB35, ZBTB49, ZC3H7A, ZCCHC14, ZCCHC4, ZDHHC11, ZDHHC14, ZDHHC17, ZDHHC23, ZDHHC24, ZDHHC7, ZFAT, ZFC3H1, ZFP90, ZFR, ZGRF1, ZHX3, ZKSCAN7, ZNF101, ZNF112, ZNF19, ZNF197, ZNF213, ZNF223, ZNF235, ZNF273, ZNF276, ZNF341, ZNF468, ZNF490, ZNF500, ZNF519, ZNF550, ZNF552, ZNF554, ZNF559-ZNF177, ZNF652, ZNF671, ZNF687, ZNF695, ZNF707, ZNF708, ZNF714, ZNF738, ZNF74, ZNF782, ZNF783, ZNF808, ZNF821, ZNF830, ZNG1B, ZNG1E, ZPR1, ZSCAN25, ZW10, ZWINT

Column: 42003_2019_391_MOESM7_ESM.xlsx-NMD_expression_up-ID_1
Caption: prone isoforms over the genes (Supplementary Fig. 1b, Supplementary Note 2 and Supplementary Data **4**)  Supplementary Data 4
Genes (1674): AARSD1, AASDHPPT, AATF, ABCA2, ABCB6, ABCD4, ABCF1, ABHD11, ABHD16A, ABHD18, ABLIM1, ACACA, ACAD9, ACADM, ACADVL, ACER3, ACOT8, ACOX1, ACP1, ACSF3, ACTG1, ACTR10, ACY1, ADA, ADAM15, ADAM9, ADAMTS17, ADCY9, ADGRG1, ADIRF, ADPGK, ADPRM, AFG1L, AFG2B, AFMID, AGAP3, AGBL5, AGK, AGO2, AK1, AK2, AKAP1, AKAP10, AKAP8, AKAP8L, AKR7A2, AKT2, ALDH3A1, ALDH3A2, ALDH7A1, ALG12, ALG2, ALG3, ALG9, ALKBH1, ALKBH4, AMD1, ANKDD1A, ANKFY1, ANKRD11, ANKRD13A, ANKRD27, ANKRD28, ANKS3, ANXA5, AP2A2, AP2B1, AP3S1, AP3S2, APEH, APEX1, APOBEC3C, APOO, APPBP2, APRT, APTX, AQR, ARF4, ARFIP2, ARFRP1, ARHGAP11B, ARHGAP23, ARHGAP27, ARHGAP29, ARHGAP8, ARHGDIA, ARHGEF1, ARHGEF3, ARHGEF39, ARID5A, ARIH2, ARL16, ARL5A, ARL6IP1, ARL6IP6, ARMC10, ARMC6, ARPC4, ARPC4-TTLL3, ARRDC1, ARSJ, ASB1, ASB13, ASCC1, ASF1B, ASNS, ASPHD1, ASPSCR1, ASRGL1, ATF2, ATG10, ATG12, ATG13, ATG4B, ATG4D, ATG9A, ATL2, ATOSA, ATP2C1, ATP5F1A, ATP5MC2, ATP5PO, ATP6V0B, ATP6V0D1, ATP6V1D, ATP6V1H, ATPAF2, ATR, ATXN2L, ATXN3, ATXN7L2, AUP1, AURKB, B2M, B4GALT4, BABAM1, BAG1, BANP, BARD1, BCAP29, BCAS3, BCKDK, BCL2L12, BCL2L13, BCL7B, BCLAF1, BDH2, BECN1, BICD1, BIRC5, BLOC1S5, BLOC1S6, BMP1, BORCS8-MEF2B, BPNT2, BRAT1, BRD4, BRD8, BRD9, BRPF3, BTBD1, BTBD3, BTBD7, BTG2, BTN2A1, BUD23, BUD31, BYSL, BZW2, C19orf12, C1orf50, C2orf68, C5orf22, C6orf141, C8orf82, C9orf85, CAAP1, CABLES1, CACNA2D3, CACTIN, CALD1, CAMTA1, CAPN7, CAPRIN2, CAPZA2, CARM1, CARS1, CARS2, CBARP, CBLL1, CBR4, CCDC137, CCDC138, CCDC163, CCDC18, CCDC25, CCDC88C, CCDC90B, CCDC91, CCNB1IP1, CCNC, CCNDBP1, CCNE2, CCNF, CCNL2, CCNO, CCNP, CCNT1, CCNT2, CCPG1, CCT2, CCT3, CCT5, CCT7, CD151, CD276, CD320, CD44, CD55, CD58, CD59, CD63, CDADC1, CDC14B, CDC27, CDCA7, CDH13, CDIPT, CDK10, CDK2, CDK2AP2, CDK4, CDK7, CDR2, CENPH, CENPN, CENPT, CENPU, CENPV, CEP192, CEP20, CEP41, CEP76, CEP85, CEP95, CES2, CFAP298, CFDP1, CHCHD10, CHCHD5, CHIC1, CHMP7, CHN1, CHORDC1, CHP1, CHPT1, CHTF18, CHTF8, CIAO2A, CIAO2B, CIBAR1, CINP, CIRBP, CISD2, CKB, CLASRP, CLK1, CLK3, CLNS1A, CLPTM1, CLPX, CMAS, CMC1, CMC2, CMPK1, CMTM7, CNEP1R1, CNN2, CNOT2, CNOT7, CNOT9, CNTNAP3, CNTNAP3B, COA1, COA8, COMMD10, COMMD2, COMMD4, COMT, COPS3, COPS5, COPS6, COPS7A, COPS7B, COPS8, COPZ2, COQ2, COQ6, COQ7, COX11, COX17, COX18, COX4I1, COX6C, CPLANE1, CPNE7, CPSF2, CPSF7, CRAT, CREBZF, CRKL, CRYZL1, CS, CSNK1D, CSNK1E, CSTF3, CSTPP1, CTDNEP1, CTNNA1, CTSA, CUL5, CUTC, CYB5D1, CYBC1, CYFIP2, CYP20A1, CYTH2, DBF4, DBF4B, DCAF11, DCAF17, DCBLD1, DCK, DCLK2, DCTD, DCTN1, DCTN2, DCTN4, DCTN5, DCUN1D1, DCUN1D2, DCUN1D5, DDA1, DDR1, DDX11, DDX19A, DDX39A, DDX41, DDX42, DDX46, DDX49, DDX5, DDX50, DDX52, DDX54, DDX55, DDX56, DEAF1, DECR1, DEF8, DEK, DERA, DERL2, DET1, DFFB, DGCR6L, DHPS, DHRS7B, DHX33, DHX35, DHX8, DIABLO, DIMT1, DKC1, DLG1, DLST, DMAC2, DMKN, DMPK, DMTF1, DMTN, DNAJA2, DNAJA4, DNAJB14, DNAJC16, DNAJC2, DNAJC24, DNAJC25, DNAJC5, DNAJC7, DNMT1, DNTTIP2, DONSON, DPAGT1, DPH2, DPP7, DPY19L4, DRC4, DRG1, DTYMK, DUS1L, DUS3L, DUS4L, DUSP12, DUSP22, E2F4, E2F6, EAPP, EARS2, EBAG9, ECHDC1, ECI2, EEF1B2, EEF1D, EEF2KMT, EFTUD2, EIF2A, EIF2B4, EIF3E, EIF3J, EIF3L, EIF3M, EIF4A1, EIF4A2, EIF4B, EIF4G1, EIF6, EIPR1, ELAPOR1, ELAPOR2, ELOVL6, ELP2, EMC1, EMC10, EMC4, EMC9, EMD, EME1, EME2, EML1, EMP3, ENDOV, ENGASE, ENKD1, ENO3, ENOPH1, ENTREP3, ENY2, EPS15L1, EPS8, ERAL1, ERCC6L2, ERGIC2, ERGIC3, ERRFI1, ESCO1, ESRP2, ESS2, ETFA, ETHE1, EVA1C, EXOC5, EXOSC8, EXOSC9, FAAP20, FAAP24, FAM133B, FAM135A, FAM13A, FAM169A, FAM177A1, FAM185A, FAM204A, FAM219B, FAM234B, FAM76B, FAM86B1, FANCA, FASN, FASTKD3, FBL, FBLN1, FBLN5, FBN1, FBXL2, FBXO31, FBXO4, FBXO7, FBXW11, FCF1, FDFT1, FDXR, FECH, FEZ2, FHIP2B, FIBP, FIS1, FKBP14, FKBP3, FKBP7, FLII, FLNA, FN3KRP, FNDC3A, FNTA, FOXK2, FTH1, FUNDC2, FURIN, FUS, FUT8, FUZ, FXYD5, FYRD1, FYTTD1, FZD6, G3BP1, G6PC3, GABARAP, GABARAPL1, GADD45B, GAK, GALK2, GALNT1, GALNT13, GALT, GANAB, GARIN5A, GATAD2A, GCAT, GCSH, GDA, GDAP1, GDE1, GEMIN2, GFUS, GGCT, GLMN, GLMP, GLOD4, GLS, GLT8D1, GLYR1, GMPR2, GNB5, GNL3, GOLM1, GOLT1B, GORAB, GORASP1, GPATCH2L, GPATCH8, GPN1, GPS1, GRAMD1A, GRK3, GRK6, GSK3A, GSTT1, GTF2A1, GTF2H3, GTF3A, GTPBP10, GTPBP8, GUSB, H2AC6, H2AJ, H2AX, H2BC15, HACL1, HAT1, HAUS1, HAUS2, HAUS5, HAUS8, HAX1, HBG2, HDAC3, HDAC8, HEATR6, HEG1, HEMK2, HEXA, HGH1, HIBADH, HIKESHI, HINT1, HJURP, HMBOX1, HMGN1, HMGXB4, HNRNPA1, HNRNPD, HNRNPH1, HNRNPK, HNRNPL, HNRNPLL, HPS3, HPS4, HRAS, HS3ST3B1, HSCB, HSP90AA1, HSP90B1, HSPA9, HUS1, HYOU1, IAH1, ICE2, IDH3A, IDS, IFITM3, IFRD2, IFT38, IFT57, IK, IL10RB, IL11RA, IL17RC, ILF3, ILK, IMP4, IMPA1, IMPDH1, ING3, INO80B, INO80E, INTS11, INTS8, IP6K2, IPO7, IQCB1, IQCE, IQCK, IQGAP2, IRAK4, IREB2, IRF3, IST1, ISYNA1, ITGA3, ITGB1, ITGB3BP, ITPRID2, JMJD6, JPT1, KANSL2, KANSL3, KARS1, KAT2A, KCNN4, KCTD13, KCTD2, KDM3B, KDM5C, KHDRBS3, KIF20A, KIF22, KIF23, KLHDC2, KLHDC4, KLHL18, KLHL2, KLHL42, KLK8, KMT5A, KMT5B, KNSTRN, KPNA2, KRI1, KRTCAP3, KXD1, LAMA5, LAMP2, LARP4B, LARP7, LAS1L, LATS1, LCMT1, LDHA, LEMD2, LETMD1, LGALS1, LGALS3BP, LIG1, LIN54, LITAF, LLGL2, LMBR1, LMBRD1, LNPK, LONP2, LONRF1, LPCAT3, LPCAT4, LRP6, LRP8, LRPAP1, LRR1, LRRC28, LRRC45, LRWD1, LSM4, LSM6, LTA4H, LTBR, LUC7L, LUC7L3, LZTFL1, LZTR1, M6PR, MAEA, MAGOHB, MAK16, MALL, MAN1B1, MAN2A2, MANF, MAP1LC3B, MAP1S, MAP2K3, MAP4K2, MAPK3, MAX, MBD2, MBNL2, MCCC2, MCIDAS, MCM4, MCRIP2, MCRS1, MDM2, MED1, MED17, MESD, METAP1, METTL1, METTL17, METTL22, METTL26, METTL2B, METTL3, METTL8, METTL9, MFAP5, MFSD1, MFSD12, MGAT4B, MGAT5B, MIEF1, MIGA2, MIS18BP1, MISO1, MKLN1, MKRN3, MKS1, MLF1, MLH1, MLH3, MLST8, MMAB, MMS22L, MOSMO, MPDU1, MPHOSPH9, MPP3, MPZL1, MRM3, MRPL10, MRPL11, MRPL13, MRPL21, MRPL22, MRPL23, MRPL32, MRPL45, MRPL48, MRPS11, MRPS14, MRPS25, MRPS28, MRPS35, MRPS5, MRPS7, MRRF, MRTFB, MSH5, MSH6, MSL3, MSRB2, MT1X, MTA1, MTA3, MTAP, MTARC1, MTCP1, MTDH, MTERF4, MTFMT, MTFR1, MTHFS, MTHFSD, MTMR10, MTMR14, MTMR4, MTO1, MTRR, MTX1, MTX2, MUS81, MVK, MYO5C, MYOCD, NAA25, NACA, NADK, NADSYN1, NAE1, NAP1L1, NAP1L4, NAPA, NARF, NARS2, NASP, NCAPH2, NCBP1, NCBP3, NCEH1, NDE1, NDUFA11, NDUFA13, NDUFA3, NDUFA5, NDUFA7, NDUFAF1, NDUFAF5, NDUFAF6, NDUFAF7, NDUFB4, NDUFB5, NDUFS1, NDUFS4, NDUFS7, NDUFS8, NDUFV1, NEDD8, NEK4, NELFA, NELFCD, NELFE, NEMP2, NFKBID, NFS1, NHERF1, NIPA1, NIT2, NKAPD1, NKIRAS2, NKTR, NLE1, NME1, NME4, NME7, NMNAT1, NMRAL1, NMT1, NOB1, NOD1, NOL12, NOL8, NOP16, NOP58, NOS1AP, NPRL2, NPRL3, NRG4, NSD2, NSFL1C, NSMCE2, NSRP1, NSUN2, NSUN4, NT5C, NT5C2, NT5C3A, NT5C3B, NT5DC1, NT5M, NTAN1, NTMT1, NUBP2, NUDCD1, NUDT22, NUDT5, NUMA1, NUP107, NUP155, NUP35, NUP42, NUP50, NUP54, NUP58, NUP62CL, NUP85, NXF1, OAZ1, OGFOD1, OGFOD3, OSBP, OSBPL9, OTULIN, OXLD1, OXNAD1, OXSM, P2RX4, P2RX5, P4HB, PABPC1, PABPC4, PACRGL, PALB2, PAM16, PANK2, PANK4, PAPOLG, PAQR3, PARP12, PARP6, PARP8, PAXIP1, PBK, PBXIP1, PCBP2, PCCB, PCMT1, PCNP, PCNX4, PCYT1A, PDCD11, PDCD2, PDCD5, PDCD6IP, PDE8A, PDHB, PDIA3, PDIA5, PDLIM7, PDSS1, PEDS1, PEMT, PES1, PET100, PEX19, PFDN4, PFDN5, PFN2, PGAP2, PGM3, PGP, PGS1, PHF20L1, PHF3, PIAS1, PIAS2, PICALM, PIDD1, PIEZO1, PIGB, PIGF, PIGH, PIGK, PIGS, PIGT, PIGX, PIH1D1, PIK3C2A, PIK3R2, PIP4P2, PKD1, PKM, PKP4, PLEKHA3, PLEKHM1, PLK1, PLOD2, PLOD3, PLS3, PLSCR1, PLXND1, PMM2, PMPCB, PNISR, PNPO, PNPT1, POC1B, PODXL, POLD1, POLD4, POLG2, POLR1A, POLR1B, POLR2C, POLR2E, POLR2F, POLR2G, POLR2I, POLR2J2, POLR2J3, POLR2L, POLR3E, POLR3H, POLRMT, POMZP3, PON2, POP4, POT1, PPA1, PPA2, PPAT, PPHLN1, PPIA, PPID, PPIE, PPM1A, PPM1D, PPOX, PPP1R16A, PPP1R2, PPP1R21, PPP2R1A, PPP2R2B, PPP2R3C, PPP2R5C, PPP2R5D, PPP3CA, PPP4R1, PPP4R3A, PPP5C, PRDM13, PRDM6, PRELID1, PRELID3B, PRICKLE4, PRKAB1, PRKAG1, PRKAR1A, PRKCSH, PRKRA, PRMT1, PRMT3, PRMT5, PRMT7, PRORP, PRP4K, PRPF39, PRPSAP2, PRR14L, PRR5, PSMA1, PSMA2, PSMA3, PSMA6, PSMB3, PSMB5, PSMC3, PSMC5, PSMC6, PSMD1, PSMD13, PSMD2, PSMD9, PSME3, PSME3IP1, PSMG1, PSPC1, PSPH, PTCD2, PTDSS1, PTGR1, PTK7, PTPN2, PTPRK, PTS, PUM2, PUS7, PVR, PWP1, PWWP2A, PXN, PYROXD1, QDPR, QKI, QPCTL, QTMAN, R3HDM4, RAB17, RAB28, RAB2A, RAB31, RAB34, RAB5A, RAB5IF, RAB8B, RABGEF1, RACK1, RAD1, RAD23A, RAD51, RAD51AP1, RAD51C, RAD54B, RAD9A, RAE1, RAET1G, RAI14, RALA, RBBP4, RBCK1, RBM14-RBM4, RBM28, RBM34, RBM38, RBM39, RBM41, RBM4B, RBM5, RBM6, RBM7, RBMX, RBPJ, RBPMS, RCCD1, RCE1, RCHY1, RCOR3, RDH11, RDH13, RDX, RECQL4, REEP5, RETREG2, REV1, REX1BD, REXO1, REXO2, RFC1, RFC2, RFTN1, RHBDD2, RHBDD3, RHEB, RHOT1, RHOT2, RIC8A, RIDA, RIMKLB, RIN3, RINT1, RIPK2, RLIG1, RMND5B, RMP64, RNASEH1, RNASEH2C, RNASEK, RNF10, RNF121, RNF126, RNF13, RNF141, RNF149, RNF181, RNF212, RNF217, RNF25, RNF40, RNF8, RNFT1, RNMT, ROGDI, RPAIN, RPF2, RPL13A, RPL14, RPL21, RPL22L1, RPL27, RPL27A, RPL29, RPL3, RPL30, RPL35, RPL36A, RPL8, RPLP0, RPN2, RPS14, RPS15A, RPS19BP1, RPS25, RPS3, RPS3A, RPS6KA4, RPS6KB1, RPS6KB2, RPS9, RRM1, RRP1, RRP7A, RRP8, RSAD1, RSL1D1, RSRC2, RSRP1, RTRAF, RWDD4, RYK, SACM1L, SAE1, SAFB, SANBR, SAP30BP, SARAF, SARNP, SARS2, SART3, SAT2, SCAMP2, SCLY, SCO1, SDAD1, SDF2, SDHA, SDHAF2, SDHC, SEC11A, SEC11C, SEC22A, SEC24C, SEC31A, SEC61A2, SEC63, SELENOK, SELENOT, SELENOW, SEMA3C, SEMA4G, SENP2, SENP6, SEPTIN10, SEPTIN9, SERF2, SESTD1, SETD2, SETD3, SETD5, SETD9, SETMAR, SF1, SF3B3, SFPQ, SFSWAP, SFXN1, SFXN2, SGCB, SGSH, SH3BP5, SH3GLB2, SHARPIN, SHKBP1, SHMT2, SIGMAR1, SIRT3, SIRT5, SKA2, SKA3, SKIC8, SKP1, SKP2, SLC15A4, SLC20A1, SLC20A2, SLC22A5, SLC25A13, SLC25A17, SLC25A3, SLC25A30, SLC25A32, SLC25A36, SLC25A37, SLC25A4, SLC25A40, SLC26A6, SLC29A2, SLC2A11, SLC2A3, SLC35B1, SLC35D4, SLC35F6, SLC38A2, SLC38A9, SLC39A9, SLC44A2, SLC4A7, SLC5A6, SLC66A1, SLC67A2, SLC6A6, SLC75A1, SLC7A11, SLC7A6, SLCO3A1, SLCO4A1, SLIRP, SMAD4, SMAD6, SMARCE1, SMC1A, SMC4, SMDT1, SMG7, SMIM7, SMURF2, SMYD5, SNAPC5, SNF8, SNRNP27, SNRNP70, SNRPA1, SNRPD3, SNX15, SNX17, SNX27, SNX7, SON, SORD, SP4, SPATA20, SPATS2, SPDL1, SPG21, SPIDR, SPIN3, SPOPL, SPRING1, SQSTM1, SRCAP, SREBF1, SREK1, SRI, SRM, SRPRB, SRRM2, SRRT, SRSF1, SRSF10, SRSF2, SRSF3, SRSF4, SRSF5, SRSF6, SRSF7, SSBP4, SSR2, ST13, ST3GAL6, ST7, STAC2, STARD4, STARD5, STAT1, STAT2, STK11, STK32C, STK36, STK38L, STOML2, STOX2, STRAP, STX10, STX16, STX18, STX8, STYXL1, SUB1, SUCLG1, SUGCT, SUGP1, SUGP2, SULT1A1, SULT4A1, SUMF2, SUPT16H, SUPT20H, SUPT3H, SUPT4H1, SYNGR2, TAB2, TADA2A, TAF15, TAF1C, TAF1D, TAF2, TAF4B, TALDO1, TANGO2, TARBP2, TARDBP, TARS1, TARS3, TATDN1, TBC1D1, TBC1D15, TBC1D17, TBC1D20, TBC1D22A, TBC1D25, TBC1D5, TBCEL, TBL2, TBL3, TCAIM, TCF3, TCIRG1, TCP1, TCTN2, TECR, TERF2, TESC, TFAP4, TFE3, TGFB1I1, TGFBI, TGFBR1, TGS1, THAP12, THEM4, THG1L, THUMPD2, THY1, TIA1, TICRR, TIMM10B, TIMM29, TIMM44, TIMM8B, TIMMDC1, TIRAP, TKT, TLK1, TLL1, TM2D1, TM4SF1, TM7SF3, TM9SF1, TMCO6, TMED10, TMED3, TMEM106C, TMEM126A, TMEM126B, TMEM131L, TMEM134, TMEM144, TMEM147, TMEM14B, TMEM161B, TMEM18, TMEM201, TMEM208, TMEM214, TMEM219, TMEM222, TMEM248, TMEM250, TMEM258, TMEM260, TMEM33, TMEM39A, TMEM39B, TMEM41B, TMEM43, TMEM70, TMEM87A, TMF1, TMX2, TNFRSF12A, TNK1, TNPO2, TNRC6A, TOMM40, TOP2B, TOP3A, TOP3B, TOP6BL, TOR3A, TPD52, TPGS2, TPM1, TPM3, TPRA1, TRA2A, TRA2B, TRAP1, TRAPPC1, TRAPPC2L, TRAPPC4, TRAPPC6B, TRIP4, TRIP6, TRIR, TRIT1, TRMT1, TRMT10B, TRMT61B, TRMU, TRNT1, TRPC1, TSC22D1, TSC22D2, TSEN15, TSEN2, TSEN54, TSLIG1, TSPAN5, TSPYL2, TSR1, TSR3, TTC19, TTC31, TTC38, TTC7A, TTC9C, TUBA1B, TUBB6, TUBE1, TUBGCP4, TUFM, TULP3, TWF1, TWIST1, TWSG1, TXNDC11, TXNDC9, TXNL4A, TYW5, U2AF1L4, U2AF2, UBA2, UBA5, UBE2B, UBE2D3, UBE2D4, UBE2E2, UBE2F, UBE2G1, UBE2G2, UBE2J2, UBE2K, UBE2V1, UBE2V2, UBE2W, UBE2Z, UBL4A, UBN1, UBP1, UBXN4, UBXN7, UGP2, UIMC1, UMPS, UNG, UNK, UPP1, UQCC1, UQCC6, UQCRB, UQCRC1, UQCRC2, USP10, USP3, USP39, USP46, USP53, USP7, UTP18, VAPB, VCPKMT, VDR, VEZT, VIM, VIRMA, VMA12, VMA22, VPS25, VPS26A, VPS41, VTI1B, WAC, WASHC3, WDR11, WDR20, WDR45B, WDR55, WDR73, WDR75, WEE1, WIPI1, WWC2, XPA, XPNPEP3, XPO1, XPO5, XPO6, XYLT2, YAF2, YIPF1, YIPF3, YLPM1, YWHAE, YWHAH, ZBTB35, ZBTB48, ZC3H15, ZC3H7A, ZCCHC14, ZCCHC4, ZDHHC17, ZDHHC23, ZDHHC3, ZDHHC7, ZFAND1, ZFC3H1, ZFR, ZGRF1, ZHX3, ZKSCAN5, ZMAT2, ZNF101, ZNF142, ZNF180, ZNF195, ZNF197, ZNF213, ZNF229, ZNF232, ZNF273, ZNF276, ZNF420, ZNF468, ZNF532, ZNF548, ZNF550, ZNF561, ZNF585B, ZNF592, ZNF614, ZNF652, ZNF687, ZNF692, ZNF695, ZNF707, ZNF714, ZNF74, ZNF778, ZNF791, ZNF830, ZNG1B, ZNG1E, ZPR1, ZSCAN32, ZSWIM7, ZW10, ZWINT
